Paper: PMC10788944
Source: Rummagene, which extracts columns of genes from supplementary tables. Genes are given as human symbols even where the study used another organism, and not in the table's order.

Column: ml3c00362_si_003.pdf-3-Unnamed_0
Genes (8): EGFR, CRBN, CDK6, PARP1, HMGCR, WDR5, MAPK13, STAT3
